Paper: PMC12206928
Gene lists read by software from the paper's tables and supplementary files (Rummagene). Names were converted to human gene symbols, whatever the organism studied; row order is not kept.

Column: ALL-80-2128-s001.pdf-4-Target
Genes (6): CD4 IL17A IL13 IL4 CD8A IL5
